Source: Rummagene, which extracts columns of genes from supplementary tables. Genes are given as human symbols even where the study used another organism, and not in the table's order.

Genes (12): ATXN1, CD48, CDH5, CSF1R, ITGA2B, ITGAM, ITGAV, LEPR, PDPN, PECAM1, PTPRC, SLAMF1
Column: 12015_2024_10703_MOESM9_ESM.xlsx-Sheet1-Antibody_Specificity

Paper: PMC11087254
